Paper: PMC11661033
Source: Rummagene, which extracts columns of genes from supplementary tables. Genes are given as human symbols even where the study used another organism, and not in the table's order.

Column: 10020_2024_999_MOESM2_ESM.csv--FB
Genes (30): ABCA8, C1R, C1S, C7, CCDC80, CDH19, CFH, COL1A2, COL6A1, COL6A2, CST3, DCN, DPT, FBLN1, FBLN2, FBN1, FN1, GSN, LAMA2, LTBP1, LUM, MGP, NEGR1, OGN, PRELP, PTN, SERPINF1, SERPING1, TIMP3, VCAN

Column: 10020_2024_999_MOESM2_ESM.csv--SMC
Genes (30): ACTA2, ADIRF, BCAM, C11orf96, CACNA1C, CALD1, COXFA4L2, CPE, DSTN, FLNA, GJA4, IGFBP5, IGFBP7, ISYNA1, LPP, MCAM, MGST3, MUSTN1, MYH11, MYL6, MYL9, MYLK, NOTCH3, PRKG1, RCAN2, RGS5, SOD3, TAGLN, TINAGL1, TPM2

Column: 10020_2024_999_MOESM2_ESM.csv--EC
Genes (29): ADAMTS9, ADGRF5, ADGRL4, BMPR2, CAV1, CD93, CDH5, CLEC14A, EMCN, EPAS1, ERG, F8, FLT1, GNG11, HLA-B, HLA-E, IFI27, LDB2, PECAM1, PLEKHG1, PTPRB, PTPRM, RALGAPA2, ST6GALNAC3, STOM, SYNE2, TCF4, TM4SF1, VWF

Column: 10020_2024_999_MOESM2_ESM.csv--Myeloid
Genes (30): AIF1, C1QA, C5AR1, CD74, CD83, CTSS, CXCL8, DOCK4, FCER1G, FCGR2A, FTH1, FTL, HLA-DPA1, HLA-DPB1, HLA-DQA1, HLA-DRA, HLA-DRB1, IFI30, LAPTM5, LCP2, LYN, LYZ, MS4A7, PLAUR, PLEK, RBM47, SAT1, SIPA1L1, SRGN, TYROBP

Column: 10020_2024_999_MOESM2_ESM.csv--Lymphoid
Genes (30): ARHGDIB, B2M, BTG1, CCL5, CD69, CD96, CDC42SE2, CNOT6L, CREM, CST7, CXCR4, FNBP1, FYN, GNG2, HLA-A, HLA-B, PPP2R5C, PTPRC, RPL28, RPS27, RPS29, RUNX3, SARAF, SLC38A1, SRGN, STAT4, STK17B, SYTL3, TGFB1, TNFAIP3

Column: 10020_2024_999_MOESM2_ESM.csv--aCM
Genes (30): ACTC1, ANKRD1, ATP5ME, ATP5PF, CKM, COX4I1, COX5B, COX6A2, COX7A1, COX7C, COXFA4, CRYAB, CSRP3, DES, GAPDH, MB, MYL4, MYL7, NPPA, PGAM2, PLN, S100A1, SLC25A4, TCAP, TNNC1, TNNI3, TNNT2, TPM1, UQCRB, UQCRH

Column: 10020_2024_999_MOESM2_ESM.csv--Neuron
Genes (30): ADGRB3, ALDH1A1, ANK3, CADM1, CADM2, CD9, CDH19, CHL1, COL28A1, CRYAB, DST, FRMD5, GPM6B, GPR155, GRIK2, LGI4, MPZ, NRXN1, NRXN3, NTM, PLP1, PMP22, PRNP, S100B, SCN7A, SORBS2, SORCS1, STARD13, TENM3, XKR4

Column: 10020_2024_999_MOESM2_ESM.csv--Epicardial
Genes (28): BDKRB1, C19orf33, C3, CFB, CLDN1, COBL, CXADR, CYSTM1, EZR, HAS1, ITLN1, KLK11, KRT18, KRT19, KRT8, MSLN, MT1E, PLA2G2A, PRG4, RARRES2, RBP4, RPS4Y1, S100A10, SDC4, SEMA3C, SLPI, TM4SF1, UPK3B

Column: 10020_2024_999_MOESM4_ESM.xlsx-overlap-gwas-genes
Genes (42): ALDH2, AOPEP, ARHGAP10, ARHGAP26, ATXN1, CAMK2D, CASQ2, CAV1, CDK6, CDKN1A, CEP85L, CREB5, ENPEP, FBXO32, FRMD4B, GYPC, HAND2, HERC1, HERPUD1, HSPG2, IGF1R, JMJD1C, KIF1B, NAV2, NR3C1, PAK2, PKP2, PTGES3, PTK2, RPS2, SIK3, SLC35F1, SLIT3, SMAD7, SOX5, SSPN, STOX2, SULF2, TCF7L2, THRB, TRIB1, ZFHX3

Column: 10020_2024_999_MOESM4_ESM.xlsx-overlap_proteins-genes
Genes (139): ABCA8, ALDH1A1, ALDH2, ALOX5AP, APLP2, ARGLU1, ARHGDIB, ARL6IP5, ATP6V1F, B2M, BCAM, BCO2, C11orf96, CALD1, CALM1, CALU, CARMIL1, CKAP4, COL12A1, COL14A1, COL4A3, COLEC11, COLEC12, COTL1, CSRP2, CSRP3, CTSC, CTSL, DAB2, DKK3, DMD, EFEMP1, EGFR, EIF1B, EMILIN2, FAM177A1, FARP1, FBLN1, FBLN5, FNBP1, FRZB, FTH1, GALNT2, GAS6, GJA1, GLS, GOLIM4, GPNMB, GZMK, HAS1, HLA-DPA1, HLA-DRB1, HLA-E, HNRNPF, HTRA1, IFIT3, IGFBP2, IGFBP4, INMT, ITM2B, KANK1, LGALS3BP, LIMA1, LIMS1, LMOD1, LRRFIP1, LTBP2, LTBP4, LYVE1, LYZ, MAP4, MARCKS, MATN2, MFAP4, MMP2, MUSTN1, MYH11, MYL6, MYLK, NIBAN1, NNMT, NPM1, NPPB, NQO2, NT5DC2, OSBPL9, OTULIN, PI16, PLN, PPFIBP1, PPIF, PPIG, PTMS, PTX3, RBM3, RCSD1, ROCK1, RPL13, RPL21, RPL22, RPL23, RPL26, RPL27, RPL29, RPL30, RPL34, RPL35, RPL35A, RPL36AL, RPL37A, RPL7A, RPS11, RPS17, RPS23, RPS26, RRBP1, S100A11, SCN7A, SELENOM, SERPINH1, SGCD, SLC25A5, SPARC, SPOCK1, SRL, STAT5B, STEAP4, SYNPO2, TBL1XR1, THBS4, TIMP3, TNC, TNXB, TOP1, TPM4, TXNDC5, UBE2D1, UBR1, YBX3

Column: 10020_2024_999_MOESM5_ESM.csv--gene
Genes (1721): A2M, ABCA1, ABCA6, ABCA8, ABCC9, ABHD17A, ABHD2, ABL2, ABR, ABTB1, ACKR1, ACKR3, ACSL1, ACSM3, ACTA1, ACTA2, ACTB, ACTC1, ACTG1, ACTN1, ACTN4, ADA, ADAM17, ADAMTS1, ADAMTS4, ADAMTS9, ADAMTSL2, ADARB1, ADD1, ADGRB3, ADGRE3, ADGRF5, ADGRG6, ADGRL3, ADH1B, ADIRF, ADM, AEBP1, AFDN, AGAP3, AGT, AHNAK, AHR, AK1, AKAP12, AKAP13, AKR1B1, AKR1C1, AKT3, ALCAM, ALDH1A1, ALDH2, ALOX5AP, AMD1, ANGPT2, ANGPTL1, ANK2, ANK3, ANKH, ANKRD1, ANKRD10, ANKRD11, ANKRD12, ANKRD13A, ANKRD28, ANKS1B, ANO2, ANP32A, ANTXR1, ANXA1, ANXA2, ANXA3, ANXA5, AOAH, AOPEP, AOX1, APBB2, APEX1, APLP2, APOBEC3A, APOBEC3G, APOD, APOE, APOLD1, APP, AQP1, AQP9, ARC, AREG, ARGLU1, ARHGAP10, ARHGAP15, ARHGAP21, ARHGAP22, ARHGAP24, ARHGAP26, ARHGAP29, ARHGAP31, ARHGAP42, ARHGDIA, ARHGDIB, ARHGEF28, ARID1B, ARID5A, ARID5B, ARIH1, ARL15, ARL4A, ARL4C, ARL6IP5, ARL8B, ARPC5, ASAP1, ASAP2, ASPN, ASXL1, ATF3, ATF4, ATF6, ATG7, ATP10A, ATP1A1, ATP1A2, ATP1B1, ATP1B3, ATP2C1, ATP5F1B, ATP5F1E, ATP5ME, ATP5MK, ATP6V0C, ATP6V1C1, ATP6V1F, ATP8B1, ATXN1, AUTS2, AXL, AZIN1, B2M, B4GALT1, B4GALT5, BACH2, BAG3, BAMBI, BATF, BAZ1A, BCAM, BCAR3, BCAS2, BCAT1, BCL11B, BCL2, BCL2A1, BCL6, BCO2, BGN, BHLHE40, BICC1, BICDL1, BID, BIRC2, BIRC3, BLVRB, BMP4, BMP6, BMPR2, BMX, BNIP3L, BOD1L1, BRAF, BST2, BTBD9, BTG1, BTG2, BTG3, BTNL9, BZW1, C11orf96, C12orf75, C1QTNF1, C1R, C1S, C1orf21, C2CD4B, C3, C6, C7, CABLES1, CACNA1C, CACNA2D1, CACNA2D3, CACNB2, CADM1, CADPS2, CALCOCO2, CALCRL, CALD1, CALHM6, CALM1, CALM2, CALM3, CALR, CALU, CAMK1D, CAMK2D, CAMKK2, CAPS, CARD16, CARD8, CARMIL1, CASQ2, CASS4, CAV1, CAVIN1, CAVIN2, CBLN1, CCDC146, CCDC68, CCDC80, CCDC85B, CCDC97, CCL14, CCL2, CCL20, CCL3, CCL3L1, CCL4, CCL4L2, CCN1, CCN2, CCN3, CCN5, CCND1, CCND3, CCNH, CCNY, CCPG1, CCSER2, CD151, CD163, CD163L1, CD300A, CD302, CD34, CD36, CD3E, CD44, CD52, CD53, CD55, CD59, CD63, CD7, CD74, CD82, CD83, CD9, CD96, CD99, CDC42BPA, CDC42EP3, CDC42EP4, CDC42SE2, CDH11, CDH13, CDH19, CDH2, CDH5, CDK17, CDK6, CDKN1A, CDO1, CEBPB, CEBPD, CEBPZ, CELF2, CEMIP2, CEP170, CEP85L, CFD, CFH, CFL1, CFLAR, CHCHD10, CHCHD2, CHD2, CHD9, CHMP1B, CHORDC1, CHP1, CHRM3, CHST11, CHST15, CHSY1, CHSY3, CIITA, CKAP4, CLASP1, CLEC11A, CLEC12A, CLEC3B, CLEC4E, CLIC4, CLIC5, CLMN, CLSTN2, CMC1, CMIP, CMTM6, CNKSR3, CNN3, CNNM2, CNOT2, COL12A1, COL14A1, COL15A1, COL18A1, COL1A1, COL1A2, COL21A1, COL24A1, COL3A1, COL4A1, COL4A2, COL4A3, COL4A4, COL5A1, COL5A2, COL5A3, COL6A1, COL6A2, COL8A1, COLEC11, COLEC12, COQ10B, COTL1, COX4I2, COX5B, COX6A1, COX6B1, COX6C, COX7A1, COX7A2, COX7B, COX7C, COX8A, COXFA4, COXFA4L2, CPE, CPM, CPQ, CPXM2, CREB1, CREB5, CREM, CRIM1, CRIP1, CRISPLD2, CRTAC1, CRY1, CRYAB, CRYBG1, CRYBG3, CSDC2, CSF3, CSGALNACT1, CSNK1A1, CSRNP1, CSRP2, CSRP3, CST3, CST7, CSTB, CTDSPL, CTHRC1, CTNNAL1, CTNNB1, CTSC, CTSD, CTSL, CTSW, CTSZ, CUX1, CX3CL1, CXCL1, CXCL12, CXCL16, CXCL2, CXCL3, CXCL8, CXCR4, CYBA, CYCS, CYGB, CYP1B1, CYRIA, CYRIB, CYTIP, CYYR1, DAAM1, DAB2, DACH1, DCLK1, DCN, DDAH1, DDAH2, DDIT4, DDX21, DDX3X, DDX3Y, DDX5, DENND4A, DENND5A, DENND5B, DEPP1, DES, DGKG, DHRS9, DHRSX, DIAPH2, DIO2, DIPK2B, DKK3, DLC1, DLG2, DMD, DMXL2, DNAAF11, DNAJA1, DNAJB1, DNAJB4, DNAJB6, DNAJB9, DNASE1L3, DNM3, DNMBP, DOCK10, DOCK4, DOCK5, DPT, DPYD, DPYSL2, DPYSL3, DSE, DST, DTHD1, DUSP1, DUSP16, DUSP2, DUSP4, DYNC1H1, DYNLL1, DYRK1A, EBF1, EBF2, ECE1, ECHDC2, ECM1, ECM2, ECRG4, EDIL3, EDN1, EDNRA, EDNRB, EEF1A1, EEF1B2, EEF1D, EEF1G, EEF2, EEIG2, EFEMP1, EGFLAM, EGFR, EGR1, EHD1, EIF1, EIF1AX, EIF1B, EIF2AK3, EIF4A1, EIF4A3, EIF4E, ELF1, ELF2, ELK3, ELL2, ELN, ELOC, ELOVL5, EMB, EMCN, EMILIN2, EMP1, EMP2, EMP3, ENAH, ENG, ENO3, ENOX1, ENPEP, ENTREP2, EPB41L1, EPB41L2, EPHA4, EPHX1, EPS8, EREG, ERG, ETS1, ETS2, ETV3, EVI5, EXOC6B, EXT1, EZR, F10, F2R, F8, FABP4, FABP5, FAM107A, FAM107B, FAM13C, FAM177A1, FARP1, FAT1, FAU, FBLIM1, FBLN1, FBLN2, FBLN5, FBN1, FBXL7, FBXO32, FBXO34, FCER1G, FCGR2A, FCGR3A, FCGR3B, FCHSD2, FGD4, FGF2, FGFBP2, FGL2, FHL1, FHL2, FILIP1, FILIP1L, FKBP5, FLI1, FLOT1, FLRT2, FLT1, FMN1, FMNL2, FMO2, FN1, FNBP1, FNDC3A, FNDC3B, FNIP1, FNIP2, FOLR2, FOLR3, FOS, FOSB, FOSL2, FOXC1, FOXN3, FOXO1, FOXO3, FOXP1, FPR2, FPR3, FRMD3, FRMD4A, FRMD4B, FRY, FRYL, FRZB, FST, FSTL1, FTH1, FTL, FUT8, G0S2, GAB1, GAB2, GABARAPL1, GADD45B, GADD45G, GALNT11, GALNT18, GALNT2, GAP43, GAPDH, GAPT, GAS6, GAS7, GASK1B, GATAD2A, GBP1, GBP2, GCH1, GCNT1, GDF6, GDF7, GEM, GJA1, GJA4, GK, GLCCI1, GLS, GLUL, GNA12, GNA13, GNA14, GNAQ, GNAS, GNG2, GNL3, GNLY, GOLIM4, GPAT3, GPBP1, GPC6, GPM6A, GPM6B, GPNMB, GPR160, GPR183, GPR4, GPRC5A, GPRC5C, GPX3, GRAMD1A, GRAMD2B, GRB2, GRK5, GSAP, GSN, GTF3C1, GUCY1A1, GUCY1A2, GUCY1B1, GUK1, GYPC, GZMB, GZMH, GZMK, H2AZ1, H3-3B, HAMP, HAND2, HAS1, HCK, HCLS1, HCST, HEG1, HERC1, HERPUD1, HES1, HES4, HEY2, HHEX, HIF1A, HIF3A, HIPK2, HIVEP2, HLA-B, HLA-C, HLA-DMA, HLA-DPA1, HLA-DPB1, HLA-DQB1, HLA-DRB1, HLA-DRB5, HLA-E, HLA-F, HMCN1, HMGB2, HMGN3, HMOX1, HNRNPA1, HNRNPA2B1, HNRNPC, HNRNPDL, HNRNPF, HNRNPU, HPCAL1, HS1BP3, HS3ST1, HS3ST2, HSP90AA1, HSP90AB1, HSP90B1, HSPA1A, HSPA1B, HSPA5, HSPA6, HSPA8, HSPA9, HSPB1, HSPD1, HSPE1, HSPG2, HSPH1, HTRA1, HTRA3, ICAM1, ID1, ID3, ID4, IDI1, IER2, IER3, IER5L, IFI27, IFI30, IFI44, IFI44L, IFI6, IFIH1, IFIT2, IFIT3, IFITM1, IFITM2, IFITM3, IFNGR1, IFNGR2, IGF1R, IGF2R, IGFBP2, IGFBP3, IGFBP4, IGFBP6, IGFBP7, IGSF10, IKZF1, IL10RB, IL15, IL17RA, IL18R1, IL1A, IL1B, IL1R1, IL1RN, IL21R, IL32, IL33, IL6, IL6ST, IL7R, ILK, IMMP2L, INHBA, INMT, INPP4B, INSIG1, INTS6, IP6K2, IPMK, IQCJ-SCHIP1, IQGAP2, IRAK2, IRAK3, IRF1, IRF2BP2, IRS2, ISG20, ISYNA1, ITGA1, ITGA11, ITGA5, ITGA6, ITGA8, ITGA9, ITGAE, ITGAV, ITGAX, ITGB1, ITGB2, ITGB5, ITGBL1, ITIH5, ITK, ITM2A, ITM2B, ITPKC, ITPR1, ITPRIP, IVNS1ABP, JADE1, JAG1, JAK1, JARID2, JAZF1, JMJD1C, JMY, JOSD1, JUN, JUNB, JUND, KALRN, KANK1, KAT2B, KAT6A, KATNBL1, KAZN, KCNT2, KCTD20, KDM6A, KDM6B, KHDRBS3, KIAA0040, KIAA1217, KIF13A, KIF13B, KIF1B, KITLG, KLF10, KLF12, KLF15, KLF2, KLF4, KLF6, KLF7, KLF9, KLHL23, KLHL6, KLRB1, KLRC1, KLRD1, KMO, KMT2E, KTN1, KYNU, LACTB, LAIR2, LAMA2, LAMA4, LAMB1, LAMB2, LBH, LCP1, LCP2, LDB2, LDLR, LDLRAD4, LGALS1, LGALS3, LGALS3BP, LGMN, LGR6, LHFPL6, LIFR, LILRA5, LILRB2, LIMA1, LIMCH1, LIMS1, LIMS2, LITAF, LMCD1, LMNA, LMO7, LMOD1, LOXL1, LPXN, LRBA, LRP1, LRP1B, LRRFIP1, LRRK2, LST1, LTBP1, LTBP2, LTBP4, LTC4S, LUC7L3, LUM, LY6E, LYN, LYST, LYVE1, LYZ, MACF1, MAF, MAFF, MAGI1, MALT1, MAMDC2, MAML2, MANBA, MAP1B, MAP1LC3B, MAP2K1, MAP2K3, MAP3K2, MAP3K20, MAP4, MAP4K4, MAPKAPK2, MARCKS, MAT2A, MATN2, MB, MBNL1, MBP, MCAM, MCTP1, MCU, MDM2, MECOM, MED13L, MEF2A, MEF2C, MERTK, MET, METRNL, MFAP4, MFAP5, MFGE8, MFHAS1, MGAT4C, MGLL, MGP, MGST1, MGST3, MICAL2, MIDN, MIF, MIPEP, MIS18BP1, MLLT3, MMP2, MMP23B, MMRN1, MRC1, MRPL32, MRTFA, MS4A7, MSI2, MT-ATP8, MT-CO1, MT-CO2, MT-CO3, MT-CYB, MT-ND1, MT-ND2, MT-ND3, MT-ND4, MT1A, MT1E, MT1M, MT1X, MT2A, MTF1, MTFR1, MTHFD1L, MTHFD2, MTSS1, MTUS1, MTUS2, MUSTN1, MXRA5, MYADM, MYC, MYH10, MYH11, MYH9, MYL12A, MYL12B, MYL4, MYL6, MYL7, MYL9, MYLK, MYO1B, MYO1D, MYO1E, MYOF, N4BP1, NAALADL2, NAF1, NALF1, NAMPT, NAV2, NAV3, NBEAL1, NBL1, NBN, NCAM2, NCF1, NCKAP5, NDEL1, NDRG1, NDUFA1, NDUFA6, NDUFS2, NDUFS5, NECAB1, NEDD9, NEGR1, NEK7, NEO1, NEXN, NFASC, NFAT5, NFATC2, NFE2L2, NFIA, NFIL3, NFKB1, NFKB2, NFKBIA, NFKBIZ, NGF, NHSL1, NIBAN1, NINJ1, NKAIN2, NKG7, NLGN1, NLRP3, NNMT, NOP16, NOSTRIN, NOTCH2, NOTCH3, NOX4, NPM1, NPPA, NPPB, NPR3, NQO2, NR2F2, NR3C1, NR3C2, NR4A1, NR4A2, NR4A3, NRAP, NRG1, NRG3, NRGN, NRP1, NRP2, NRXN3, NSG1, NT5DC2, NTN4, NTRK2, NTRK3, NUAK1, NUCLEOLIN, NUDT4, OAF, OASL, OAZ2, OGFRL1, OGN, OLR1, OMD, OPCML, OSBPL8, OSBPL9, OSM, OSMR, OST4, OTULIN, OXSR1, P4HA1, PABPC1, PABPC4, PAK2, PALLD, PALM2AKAP2, PALMD, PARD3B, PARP14, PARP4, PARP8, PATL2, PBX1, PBX3, PCBP1, PCBP2, PCDH15, PCDH17, PCDH7, PCDH9, PCED1B, PCNX1, PCOLCE2, PCSK5, PCSK6, PDCD1, PDE10A, PDE1C, PDE3A, PDE3B, PDE4B, PDE4D, PDE4DIP, PDE5A, PDE7A, PDE7B, PDGFA, PDGFB, PDGFD, PDGFRB, PDK4, PDLIM2, PDLIM3, PDLIM5, PDXK, PDZD2, PDZRN4, PEAK1, PECAM1, PELI1, PELI2, PFKFB3, PFN1, PGAP1, PGF, PGRMC2, PHACTR1, PHACTR2, PHF20, PHF21A, PHLDA1, PI16, PIAS1, PIK3AP1, PIK3R1, PILRA, PIM2, PITPNC1, PJA2, PKD2, PKHD1L1, PKP2, PLA2G2A, PLA2G4A, PLA2G5, PLAC9, PLAT, PLAU, PLAUR, PLCB1, PLCB4, PLCE1, PLCG2, PLCL1, PLEKHO1, PLIN2, PLK2, PLN, PLP2, PLPP1, PLPP3, PLS3, PLSCR4, PLTP, PLVAP, PLXDC1, PLXDC2, PLXNA4, PLXNC1, PMAIP1, PMEPA1, PNP, PNPLA8, PNRC1, PODN, POMP, POSTN, PPDPF, PPFIBP1, PPIB, PPIC, PPIF, PPIG, PPP1CB, PPP1R14A, PPP1R14B, PPP1R15A, PPP1R16B, PPP1R1A, PPP2R5C, PPP3CC, PPP4R3A, PRDX1, PRELP, PREX1, PRF1, PRICKLE1, PRKAR2B, PRKCH, PRKD1, PRKG1, PRKX, PRMT9, PRNP, PROCR, PROK2, PRSS23, PSAP, PSEN1, PSMA3, PSTPIP2, PTAFR, PTEN, PTGDS, PTGES3, PTGIS, PTGS2, PTK2, PTMS, PTN, PTP4A3, PTPN12, PTPRB, PTPRE, PTPRG, PTPRJ, PTPRM, PTTG1IP, PTX3, PWWP3B, PXDNL, PYHIN1, QSOX1, RAB11A, RAB11FIP1, RAB20, RAB21, RAB2A, RAB8B, RABGAP1L, RAC2, RACK1, RALA, RALB, RALGAPA1, RALGAPA2, RAMP2, RAMP3, RAN, RANBP2, RAP1B, RAPGEF1, RAPGEF2, RAPGEF4, RAPGEF5, RAPH1, RARRES2, RASAL2, RBKS, RBM3, RBM8A, RBMS1, RBMS3, RBMX, RBP1, RBPMS, RCAN1, RCC2, RCSD1, REL, RELB, REPS1, RERE, RERGL, REV3L, REXO2, RFFL, RFTN2, RFX2, RGCC, RGS1, RGS16, RGS2, RGS3, RGS5, RGS6, RHOB, RHOBTB3, RHOG, RHOJ, RHOU, RILPL2, RIN2, RIPK2, RIPOR2, RNASE1, RNASE4, RNASET2, RND3, RNF115, RNF13, RNF144B, RNF149, RNF152, ROBO1, ROCK1, RORA, RPL10, RPL10A, RPL11, RPL12, RPL13, RPL13A, RPL14, RPL15, RPL17, RPL18, RPL18A, RPL19, RPL21, RPL22, RPL23, RPL26, RPL27, RPL27A, RPL29, RPL3, RPL30, RPL31, RPL32, RPL34, RPL35, RPL35A, RPL36, RPL36A, RPL36AL, RPL37, RPL37A, RPL38, RPL39, RPL4, RPL41, RPL5, RPL6, RPL7, RPL7A, RPL8, RPL9, RPLP0, RPLP1, RPS10, RPS11, RPS12, RPS14, RPS15, RPS15A, RPS16, RPS17, RPS18, RPS19, RPS2, RPS20, RPS21, RPS23, RPS25, RPS26, RPS27, RPS27A, RPS28, RPS29, RPS3, RPS3A, RPS4X, RPS4Y1, RPS5, RPS6, RPS9, RPSA, RRAD, RRAS, RRBP1, RSL1D1, RSRP1, RUNX1, RUNX1T1, RUNX3, RYBP, S100A10, S100A11, S100A12, S100A4, S100A6, S100A8, S100A9, S1PR3, SAMD4A, SAMHD1, SAMSN1, SAP30, SARAF, SASH1, SAT1, SBF2, SCARA5, SCGN, SCLT1, SCN7A, SCPEP1, SDC2, SDCBP, SEC61G, SELENOK, SELENOM, SELENOP, SEMA4A, SEMA5A, SEPHS2, SEPTIN11, SEPTIN9, SERPINA3, SERPINB1, SERPINB9, SERPINE1, SERPINE2, SERPINF1, SERPING1, SERPINH1, SESN3, SETBP1, SETD2, SFMBT2, SFPQ, SFRP4, SGCD, SGIP1, SGMS1, SGMS2, SH2B3, SH3BGRL3, SH3BP5, SH3PXD2B, SH3RF1, SIK3, SIPA1L1, SKAP1, SKAP2, SKI, SKIL, SLA2, SLAMF7, SLC12A2, SLC16A10, SLC16A12, SLC19A2, SLC1A3, SLC25A3, SLC25A4, SLC25A5, SLC25A6, SLC26A7, SLC2A13, SLC2A3, SLC35F1, SLC38A2, SLC41A2, SLC45A4, SLC4A7, SLC6A4, SLC7A2, SLC7A5, SLC8A1, SLC9A8, SLCO2A1, SLIRP, SLIT2, SLIT3, SLN, SMAD7, SMAP2, SMC6, SMOC2, SMYD3, SNCG, SNED1, SNRPB, SNRPN, SNTG2, SNX10, SNX3, SNX9, SOCS2, SOCS3, SOD2, SORBS1, SORL1, SOX18, SOX5, SPAG9, SPARC, SPARCL1, SPOCK1, SPOCK2, SPON2, SPRED1, SPRY1, SPTAN1, SPTBN1, SQSTM1, SRGAP1, SRGN, SRL, SRPX, SSH2, SSPN, SSR2, SSR4, ST3GAL6, ST6GALNAC3, STARD13, STAT3, STAT4, STAT5B, STC1, STEAP4, STIP1, STK17A, STK17B, STK38L, STOX2, STX12, SUB1, SUGCT, SULF1, SULF2, SUSD4, SVIL, SYNE1, SYNJ2, SYNPO2, SYTL2, SYTL3, TACC1, TAF1D, TAF4B, TAFA2, TAGLN, TAGLN2, TAMALIN, TANC1, TANC2, TANK, TBC1D1, TBC1D22A, TBC1D2B, TBCD, TBL1XR1, TBXAS1, TCEAL4, TCF4, TCF7L2, TCIM, TECTA, TET2, TFPI, TFPI2, TGFB1, TGFBR2, TGFBR3, THAP2, THBS1, THBS2, THBS4, THRB, THSD7A, TIAM1, TIMP1, TIMP2, TIMP3, TINAGL1, TIPARP, TLE5, TLN1, TLR2, TM4SF1, TM4SF18, TM9SF3, TMBIM6, TMEM108, TMEM132C, TMEM176B, TMEM38B, TMEM47, TMEM71, TMSB10, TMSB4X, TMT1A, TMTC1, TNC, TNF, TNFAIP2, TNFAIP3, TNFAIP6, TNFAIP8, TNFRSF11B, TNFRSF12A, TNFSF10, TNFSF8, TNIK, TNIP1, TNNI3, TNNT2, TNS3, TNXB, TOMM7, TOP1, TP53BP2, TPK1, TPM1, TPM2, TPM3, TPM4, TPO, TPT1, TRAF1, TRAF3, TRAK1, TRDN, TREM1, TRHDE, TRIB1, TRIM69, TRPM7, TRPS1, TSC22D1, TSC22D3, TSHZ2, TSPAN18, TSPO, TTC28, TTC3, TTC39C, TUBA1A, TUBA1B, TUBA1C, TXN, TXNDC5, TXNIP, UACA, UBA2, UBA52, UBC, UBE2D1, UBE2D3, UBE2E2, UBE2R2, UBR1, UGCG, UGGT2, UPP1, UQCR11, UQCRH, USP36, USP53, USP9Y, UTRN, UVRAG, VASP, VAV1, VAV3, VCAM1, VCAN, VCL, VDAC1, VEGFA, VIM, VIT, VMP1, VOPP1, VPS37B, VTN, VWF, WAC, WFDC2, WIPF3, WNK1, WNK3, WWTR1, XCL1, XCL2, XKR4, YBX3, YIPF5, YPEL5, YWHAH, YWHAZ, ZBTB1, ZBTB16, ZC3H12C, ZDHHC20, ZEB1, ZEB2, ZFAND5, ZFHX3, ZFP36, ZFP36L1, ZFP36L2, ZFPM2, ZFYVE16, ZHX2, ZMIZ1, ZNF281, ZNF331, ZNF385D, ZNF521, ZNF652, ZNF704, ZNF804B, ZNFX1, ZSWIM6

Column: 10020_2024_999_MOESM6_ESM.xlsx-Sheet1-Gene_Name
Genes (616): ABCA8, ABCB8, ABI1, ABTB2, ACBD5, ACOT1, ACOX2, ACOX3, ACSF2, ADD2, ADHFE1, ADSL, ADSS1, AGL, AGO2, AIDA, ALDH1A1, ALDH1B1, ALDH1L1, ALDH2, ALDOC, ALOX5AP, ALPL, AMDHD2, AMPD3, ANGPTL2, ANGPTL4, ANK1, ANXA9, AP3D1, APLP2, APOBEC2, APOL1, APOO, ARG1, ARGLU1, ARHGAP12, ARHGDIB, ARL3, ARL6IP5, ARMCX3, ARPP19, ASPG, ASPM, ASS1, ATP2A2, ATP5MG, ATP5MJ, ATP6V1F, ATRAID, ATXN2L, B2M, BAK1, BANF1, BCAM, BCAP29, BCO2, BPGM, BPHL, C11orf96, C1QA, C1QC, C1orf198, C2CD5, CAB39L, CACNA2D2, CADM3, CALD1, CALM1, CALML5, CALU, CAMK1, CARMIL1, CASK, CASP4, CAVIN3, CBFB, CCDC127, CCDC43, CCDC51, CCDC6, CCDC91, CCL18, CD2AP, CDC42EP1, CDKN1B, CDV3, CES2, CHCHD7, CHDH, CHTOP, CILP2, CKAP4, CKM, CNN1, CNPY2, CNPY4, CNTFR, COA4, COBL, COBLL1, COL12A1, COL14A1, COL4A3, COL6A3, COLEC11, COLEC12, COMMD6, COMP, COMTD1, COQ10A, CORO6, COTL1, COX4I1, CPNE1, CPNE2, CPVL, CRADD, CSRP2, CSRP3, CTSC, CTSL, CXADR, CYP2J2, CYP51A1, CYRIB, CYSTM1, DAB2, DAZAP1, DBNL, DCAF7, DCD, DCK, DCTD, DCUN1D5, DDR2, DFFA, DHODH, DHRS11, DHX32, DKK3, DMD, DNAJC19, DNAJC2, DNAJC30, DNAJC8, DNLZ, DNPH1, DOCK2, DOK7, DPP4, DPP7, DRAP1, DRG2, DSC1, DTNA, DUT, DYNLT3, DYSF, EARS2, ECHDC3, ECI1, EFEMP1, EFHD1, EFHD2, EFNB1, EGFL7, EGFR, EHD4, EHHADH, EIF1B, EIF2S2, EIF3G, EIF4G3, EIF4H, EMC8, EMILIN1, EMILIN2, EMILIN3, EPDR1, EPN2, ERAP1, ERI3, ERMP1, F11R, FAHD1, FAM114A1, FAM177A1, FAM20B, FARP1, FARS2, FBLN1, FBLN5, FBXO2, FCGRT, FDX2, FGB, FGF1, FITM1, FKBP10, FLNA, FMO4, FNBP1, FRZB, FTH1, GABARAPL2, GALNT16, GALNT2, GAR1, GAS6, GCAT, GGT5, GJA1, GJA5, GLS, GLTP, GLYR1, GMFG, GNAI1, GNAO1, GNB5, GNL1, GOLGA3, GOLIM4, GOLM2, GORASP2, GP1BA, GPD2, GPNMB, GPSM1, GPX8, GSTM5, GUSB, GZMK, H1-2, H1-5, H2AC4, H2AZ1, H3-7, H3C1, HAS1, HBE1, HBG2, HECTD3, HGFAC, HHATL, HIBCH, HIF1AN, HIGD1A, HINT2, HLA-DPA1, HLA-DRA, HLA-DRB1, HLA-E, HMGN4, HNRNPF, HOMER1, HP, HTRA1, HVCN1, ICA1, IFI16, IFIT3, IGF2BP2, IGFBP2, IGFBP4, IKBIP, IMPACT, INMT, ISCA2, ISOC1, ITGA2B, ITGA3, ITGAM, ITGB3, ITM2B, JAM2, JMJD7, JPT1, JUP, KANK1, KIF21A, KPNA4, KRT16, L1CAM, L2HGDH, LAMA5, LANCL1, LASP1, LBP, LBR, LECT2, LGALS3BP, LIMA1, LIMS1, LMNB1, LMOD1, LRPAP1, LRRC14B, LRRFIP1, LSAMP, LSM4, LSM7, LSP1, LTBP2, LTBP4, LUC7L2, LUZP1, LYRM1, LYVE1, LYZ, LZIC, M6PR, MACROD1, MADCAM1, MAL2, MAOA, MAP1LC3A, MAP4, MAPK8IP3, MARCKS, MATN2, MDK, ME2, MFAP2, MFAP4, MICOS10, MINDY1, MMAB, MMP2, MOCS3, MOXD1, MPI, MRPL18, MRPL20, MRPL23, MRPS2, MRPS35, MRPS6, MT-ND5, MT-ND6, MTCH1, MTHFR, MTMR2, MTPN, MTREX, MTX1, MUSTN1, MX2, MYBPHL, MYCBP, MYH11, MYH6, MYL6, MYL6B, MYLK, MYOC, MYOM2, MYOZ1, NAP1L1, NCEH1, NDE1, NDRG3, NDUFA10, NDUFA9, NDUFAF5, NDUFB2, NDUFB6, NEFL, NES, NFIC, NGLY1, NIBAN1, NNMT, NNT, NOL3, NPM1, NPPB, NQO2, NSDHL, NT5C3A, NT5DC2, NTM, NUDT19, NUDT2, NUDT3, NUDT5, NUP205, NUP214, OAT, OGDHL, OPTN, OSBPL9, OSTF1, OTULIN, OXR1, PAFAH1B2, PARS2, PAXX, PCCA, PCCB, PCNP, PDLIM4, PDLIM7, PDPR, PDS5B, PEPD, PF4, PGAM5, PGM1, PHKG1, PHYHD1, PI16, PICK1, PIN1, PKIA, PLCD3, PLCH1, PLEKHA2, PLN, PNN, PODXL, POF1B, POGLUT1, POLR2H, PPFIBP1, PPIF, PPIG, PPP1R12C, PPP1R18, PPP2R5E, PRKACA, PRKG2, PRPF31, PRPF4, PRPF40A, PRPH, PRTN3, PRUNE1, PSMB3, PTMS, PTX3, PXN, PYCR3, PYGM, QPRT, QRSL1, RAB26, RAB29, RAB33B, RABGGTB, RAD21, RAD50, RBM17, RBM20, RBM25, RBM3, RBMXL1, RBPMS2, RBX1, RCN3, RCSD1, RIDA, RNF123, RNF213, ROCK1, RPA3, RPL13, RPL21, RPL22, RPL23, RPL23A, RPL26, RPL27, RPL29, RPL30, RPL34, RPL35, RPL35A, RPL36AL, RPL37A, RPL3L, RPL7A, RPS11, RPS17, RPS23, RPS26, RPS7, RPS8, RRBP1, RTN2, RUFY3, S100A11, S100A13, SAP18, SASH3, SAT2, SCAMP2, SCCPDH, SCN7A, SDF2L1, SDHAF2, SEC16A, SEC61A2, SELENOM, SEPSECS, SERPINA10, SERPINH1, SET, SF1, SGCA, SGCB, SGCD, SGTA, SH3BGR, SH3D19, SKP1, SLAIN2, SLC12A4, SLC25A13, SLC25A5, SLC2A1, SLC39A10, SLC39A14, SLC4A1, SLC6A2, SMAD2, SMAP1, SMIM1, SMS, SMTN, SMYD1, SMYD5, SNRPA, SNRPD1, SNRPD3, SNTB2, SNX8, SON, SORBS2, SPARC, SPOCK1, SPTA1, SRL, SRSF10, SRSF11, SSRP1, STAT5B, STAU2, STEAP4, STK39, STMN1, STRN, STX5, SULT1A3, SUMO3, SYNPO, SYNPO2, SYPL1, TAOK3, TAX1BP3, TBC1D15, TBCC, TBL1XR1, TGFB1I1, THAP4, THBS4, THNSL1, THY1, TIMM23, TIMP3, TM7SF2, TMED3, TMED8, TMEM126A, TMEM126B, TMEM167A, TMEM177, TMEM245, TMT1B, TNC, TNNI1, TNXB, TOP1, TPM4, TPRG1L, TRA2A, TRADD, TRAPPC3, TRAPPC5, TRIM32, TRIQK, TUBB2B, TUBG1, TXNDC12, TXNDC5, UAP1L1, UBA5, UBAC1, UBE2D1, UBE2D2, UBQLN1, UBR1, VDAC3, VEGFB, VKORC1, VPS13A, VSNL1, WDR37, WLS, YBX1, YBX3, ZNF207, ZNF22, ZNF512, ZNRD2

Column: 10020_2024_999_MOESM7_ESM.xlsx-gwas-association-downloaded_202-REPORTED_GENE_S
Genes (140): AGBL4, AKAP6, AOPEP, ARHGAP10, ARMH3, ARNT2, ASAH1, ATXN1, BEST3, C1orf185, CAMK2D, CAND2, CASQ2, CASZ1, CAV1, CCDC92, CDK6, CDKN1A, CEP68, CEP85L, CFL2, CGA, CGNL1, CNTN5, COG5, CREB5, CUL4A, CUX2, CYP21A2, DGKB, DNAH10, DPF3, EPHA3, ERBB4, FAM13B, FBRSL1, FBXO32, FGF5, FRMD4B, GATA4, GJA1, GJA5, GMCL1, GNB4, GOPC, GOSR2, GTF2I, GYPC, HAND2, HBEGF, HCN4, HERC1, HIP1R, HSF2, HSPG2, IGF1R, IL6R, IRF2BPL, KCND3, KCNH2, KCNJ5, KCNN2, KCNN3, KDM1B, KIF3C, LHX3, LRIG1, LRMDA, LRRC10, LY96, MAPT, MBD5, MEX3C, MYH7, MYO18B, MYOCD, NACA, NAV2, NEBL, NEURL1, NKX2-5, NR3C1, NTMT2, NUCKS1, OPN1SW, PAK2, PHLDA1, PHLDB2, PITX1, PITX2, PITX3, PKP2, POLR2A, PPFIA4, PPP2R3A, PRRX1, PSMB7, PTK2, RASSF8, RBM20, REEP1, REEP3, RPL3L, RPS2, SCMH1, SCN10A, SCN5A, SH3PXD2A, SLC25A26, SLC27A6, SLC35F1, SLC9B1, SLIT3, SMAD7, SNRNP27, SORL1, SPATS2L, SSPN, SUN1, SYK, SYNE2, SYNPO2L, TBX5, THRB, TTN, TUBA8, UBE4B, USP3, USP34, UST, WDR1, WIPF1, WNT3, WNT8A, XPO1, XPO7, XXYLT1, ZFHX3, ZNF462, ZPBP2

Column: 10020_2024_999_MOESM7_ESM.xlsx-gwas-association-downloaded_202-MAPPED_GENE
Genes (152): ABCA12, ABHD17C, ACAD10, AGBL4, AKAP6, ALDH2, ALPK1, ANXA4, AOPEP, ARHGAP10, ARMH3, ASAH1, ATP2B1, ATXN1, BAZ1B, BEST3, CAMK2D, CAND2, CASQ2, CASZ1, CAV1, CDK6, CDKN1A, CELSR2, CEP68, CEP85L, CERT1, CFL2, CNTN5, CRAMP1, CREB5, CTNNA3, CUL4A, CUX2, CYP21A2, CYTH1, DCBLD1, DGKB, DNAH2, DNAJC12, DPF3, ENPEP, EPHA3, ERBB4, FAF1, FANCC, FBRSL1, FBXO32, FRMD4B, FTO, GCKR, GJA5, GMCL1, GNB4, GOSR2, GRHL1, GSDMB, GTF2I, GYPC, HAND2, HBEGF, HCN4, HERC1, HIP1R, IGF1R, IL6R, JMJD1C, KCND3, KCNH2, KCNJ5, KCNN2, KCNN3, KDM1B, KIF1B, KIF3C, LHX3, LRIG1, LRMDA, LRRC63, LY96, MAML3, MBD5, MEX3C, MTHFR, MX1, MXD1, MYH6, MYH7, MYO18B, MYOCD, NAV2, NEBL, NEURL1, NUCKS1, PAK2, PCM1, PHLDB2, PITX2, PKP2, PLCG1, POC5, POLD1, POLK, PPFIA4, PPP2R3A, PRDM6, PRRX1, PTK2, RBM20, REEP3, RFLNA, RPL3L, RPS2, SCMH1, SCN10A, SCN5A, SEMA5B, SH3PXD2A, SIK3, SIRT1, SLC27A6, SLC30A3, SLC35F1, SLC39A8, SLC9B1, SLIT3, SMAD7, SOX5, SPATS2L, SPON1, SSPN, SUGP1, SUN1, SYK, TBX5, TCF7L2, THRB, TUBA8, UBE4B, USP3, USP34, WIPF1, WNT3, WNT8A, XPO7, XXYLT1, ZCCHC8, ZFHX3, ZNF292, ZNF462, ZPBP2, ZPR1

Column: 10020_2024_999_MOESM7_ESM.xlsx-gwas-association-downloaded_202-UPSTREAM_GENE_ID
Genes (56): ANKRD31, APOB, APOC1, ARHGAP26, ARL5B, BEST3, BSX, CATSPER3, CAV2, CFL2, CGA, CPEB4, DPF3, ELOVL3, EPHA3, FAM13B, FERD3L, GJA5, GMCL1, GNB4, GORAB, HCN4, HERPUD1, HSPG2, KCNN3, LRRC10, MLXIPL, NKX2-5, NR3C1, OPN1SW, PGP, PITX2, POLR2A, PPM1G, PRDM8, PSMB7, PTGES3, SANBR, SCN5A, SEPTIN6, SLC35F1, SMAD4, SULF2, TDRD15, TEAD4, TLE3, TRIB1, UST, WDR1, WIPF1, WNT8A, XPO1, YWHAE, ZFAT, ZFHX4, ZHX3

Column: 10020_2024_999_MOESM7_ESM.xlsx-gwas-association-downloaded_202-DOWNSTREAM_GENE_ID
Genes (52): ADGRD2, ANAPC10, ANKRD26, ARNT2, BCL3, BEST3, C1orf185, C5orf47, CAV1, CCDC136, CELA3B, CEP85L, CETP, CFL2, CGNL1, CRK, DCAF4, DEMA1, E4F1, ENPEP, EYA4, FGF5, GATA4, GJA8, HAND2, HMGCR, KDM3A, KLHL38, NACA, NME5, NR3C1, NRBP1, NUDT3, PITX1, PITX3, PMVK, PRRX1, RAB3IP, REC114, SCN10A, SNRNP27, SOWAHD, STOX2, TAB2, TBX5, TDRD15, TMT1B, TSPAN9, VGLL2, VPS37D, WNT8A, ZNF292

Column: 10020_2024_999_MOESM7_ESM.xlsx-gwas-association-downloaded_202-SNP_GENE_IDS
Genes (150): ABCA12, ABHD17C, ACAD10, AGBL4, AKAP6, ALDH2, ALPK1, ANXA4, AOPEP, ARHGAP10, ARMH3, ASAH1, ATP2B1, ATXN1, BAZ1B, BEST3, CAMK2D, CAND2, CASQ2, CASZ1, CAV1, CDK6, CDKN1A, CELSR2, CEP68, CEP85L, CERT1, CFL2, CNTN5, CRAMP1, CREB5, CTNNA3, CUL4A, CUX2, CYTH1, DCBLD1, DGKB, DNAH2, DNAJC12, DPF3, ENPEP, EPHA3, ERBB4, FAF1, FANCC, FBRSL1, FBXO32, FRMD4B, FTO, GCKR, GJA5, GMCL1, GNB4, GOSR2, GRHL1, GSDMB, GTF2I, GYPC, HAND2, HBEGF, HCN4, HERC1, HIP1R, IGF1R, IL6R, JMJD1C, KCND3, KCNH2, KCNJ5, KCNN2, KCNN3, KDM1B, KIF1B, KIF3C, LHX3, LRIG1, LRMDA, LRRC63, LY96, MAML3, MBD5, MEX3C, MTHFR, MX1, MXD1, MYH6, MYH7, MYO18B, MYOCD, NAV2, NEBL, NEURL1, NUCKS1, PAK2, PCM1, PHLDB2, PITX2, PKP2, PLCG1, POC5, POLD1, POLK, PPFIA4, PPP2R3A, PRDM6, PRRX1, PTK2, RBM20, REEP3, RPL3L, RPS2, SCMH1, SCN10A, SCN5A, SEMA5B, SH3PXD2A, SIK3, SIRT1, SLC27A6, SLC30A3, SLC35F1, SLC39A8, SLC9B1, SLIT3, SMAD7, SOX5, SPATS2L, SPON1, SSPN, SUGP1, SUN1, SYK, TBX5, TCF7L2, THRB, TUBA8, UBE4B, USP3, USP34, WIPF1, WNT3, WNT8A, XPO7, XXYLT1, ZCCHC8, ZFHX3, ZNF292, ZNF462, ZPBP2, ZPR1
